Paper: PMC11016820
Source: Rummagene, which extracts columns of genes from supplementary tables. Genes are given as human symbols even where the study used another organism, and not in the table's order.

Column: DAD2-16-e12580.nxml-TABLE_1-Gene_symbol
Genes (10): APP, BACH1, DOP1B, DSCAM, DYRK1A, ERG, OLIG2, PCP4, SIM2, SOD1

Column: DAD2-16-e12580.nxml-TABLE_3-Gene_symbol
Genes (6): ABCG1, APP, BACE2, CBS, S100B, TIAM1
